Gene lists read by software from the paper's tables and supplementary files (Rummagene). Names were converted to human gene symbols, whatever the organism studied; row order is not kept.

Genes (25): ACTB, ACTN4, CAPZB, CD2AP, DSTN, FLNA, FLNB, GYS1, INF2, IQGAP1, LRPPRC, MYH10, MYH9, MYL6, NCKAP1, NDUFA11, NDUFS1, NUBPL, OXSM, PDLIM1, PRDX1, RPN1, SLC3A2, SLC7A11, TLN1
Column: 41598_2025_95607_MOESM1_ESM.csv--DEG

Paper: PMC12009979
